Paper: PMC6029368
Gene lists read by software from the paper's tables and supplementary files (Rummagene). Names were converted to human gene symbols, whatever the organism studied; row order is not kept.

Column: 41232_2018_Article_68.nxml--TLR_mouse
Caption: brought. We also exploited mAbs for the studies of TLRs by establishing anti-murine TLR1, TLR**2**  Application of anti-monoclonal antibodies we establishedTLR1TLR2TLR4/MD-2TLR6TLR5TLR3TLR7TLR9
Genes (7): TLR1, TLR2, TLR3, TLR5, TLR6, TLR7, TLR9
